Paper: PMC10907586
Gene lists read by software from the paper's tables and supplementary files (Rummagene). Names were converted to human gene symbols, whatever the organism studied; row order is not kept.

Column: 41398_2024_Article_2824.nxml-Table_2-Genes
Genes (8): MYC, POT1, LTB, CD27, LEF1, RPS6, PIK3IP1, LDHB
